Paper: PMC12227425
Gene lists read by software from the paper's tables and supplementary files (Rummagene). Names were converted to human gene symbols, whatever the organism studied; row order is not kept.

Column: zoae045.nxml-Table_1-Genes
Genes (6): MT-ND3 MT-ATP6 MT-ATP8 MT-ND2 MT-CO3 MT-ND5

Column: zoae045_suppl_supplementary_tables.docx-0-Gene; zoae045_suppl_supplementary_tables.docx-1-Gene
Genes (12): MT-CO2 MT-ATP8 MT-ND4 MT-ND6 MT-CO3 MT-CO1 MT-ND2 MT-ND1 MT-ND3 MT-ND4L MT-ND5 MT-ATP6
